Paper: PMC12141496
Source: Rummagene, which extracts columns of genes from supplementary tables. Genes are given as human symbols even where the study used another organism, and not in the table's order.

Column: 41598_2025_Article_4898.nxml-Table_1-Correlation_with_dose_6_h_after_irradiation
Genes (37): FDXR, NABP1, RAD9A, NIBAN3, PCNA, MDM2, AEN, DAPK2, UVSSA, CHEK1, GPN1, PWWP3A, G0S2, PMAIP1, TIFA, CYCS, PTPRS, EME2, ETS2, WDR3, TAX1BP1, PLEKHG1, CORO1A, RASSF1, TRIM26, IFIT3, SPTAN1, CDKN1A, BRCC3, RBBP8, PPP1R10, BRSK1, MRM2, MED1, NAIP, UBQLN4, SLFN11
